Paper: PMC8017623
Source: Rummagene, which extracts columns of genes from supplementary tables. Genes are given as human symbols even where the study used another organism, and not in the table's order.

Column: 12916_2021_Article_1943.nxml--Parameter
Caption: conventions and arises through the assumption that value for society will decrease over time [4**2**]  Parameters for calculating the NMBWTPcGD1D2D3C1C2C3C4C5C6C7C8C9C10NH
Genes (10): C12orf57, DIO2, C7, C3, DIO3, C6, C2, C4A, C9, C5
